Paper: PMC6597578 (part 2 of 3)
Source: Rummagene, which extracts columns of genes from supplementary tables. Genes are given as human symbols even where the study used another organism, and not in the table's order.

Column: 41523_2019_113_MOESM2_ESM.xlsx-SupTab7_ANOVA_genes-Supplementary_Table_7_Significant_genes_from_ANOVA_analysis
Caption: level gains seen on 1q, 8q, 11q and 16p; and deletions on 1p, 6q, 8p**2**  Supplementary Tables
Genes (1889): NUP160, TTC4, R3HCC1, HARS1, QRICH1, NCKIPSD, ZMYND15, CPSF2, RAN, MARK2, RSF1, TOMM22, ITGAE, BBS4, EPHX2, POLR3F, LSM12, NUB1, HNRNPUL2, FLCN, ADAM9, DHRS7B, DCTN5, NDEL1, KYAT3, TBPL1, RAD54B, GPAA1, ZUP1, NFRKB, DARS2, MED16, RAE1, TPRG1L, BTBD1, MED17, DNAJC3, SWAP70, VPS25, RAB14, CRNKL1, KMT5B, NOL6, SNTB2, MRPS35, RTN3, ARHGEF10, THADA, MOV10, COQ9, ATP6V1E1, MEN1, CASP9, KIAA1671, PHF1, FGFR1, STK40, MPZL2, TESMIN, RAMAC, DNAJA3, RAD17, KDSR, GSDMD, GTPBP2, TMEM9, NFX1, CENPL, TM9SF1, SERAC1, TBL3, CHST4, COX7A2, RABIF, BAG5, STX3, UBE2V2, GLRX5, TDRD5, USP35, IPO5, ADAM32, DCUN1D5, DCUN1D2, GOLT1A, SLMAP, RNF187, DNAJA1, XPO4, NSD3, MCRIP2, NME2, RABGGTB, ZNF410, LRRC1, SF3B5, PPM1A, SH2B1, KGD4, UBAP2, PNRC2, TSG101, SLC25A32, PARP16, TMEM9B, ALDH3A2, ZNF768, DHX30, SMARCC2, PHKG2, P4HB, TRIM35, USF1, OXSR1, MAPK7, POLR1C, ZNF174, POP1, SLC29A2, POLDIP3, TRIOBP, TSC2, MDM2, HIC2, TMEM68, BCAS2, RFNG, FBXL3, EXOSC8, ZNF706, PRDX5, SMCR8, AP4B1, MAD2L1BP, BRD2, CLCN6, COASY, TMX1, DHX38, WIPF2, NFYC, BCL7C, IFT88, VMA12, MTA2, DHX58, DPH2, SDCCAG8, CCNK, UFSP2, PSMC6, GMPR2, DNAJB6, TNIP2, NAT10, E2F4, CLEC4F, KLC2, FLOT2, BCKDK, ZBTB10, CMAS, MLLT6, MPHOSPH8, TRAF5, RCL1, SPAG5, GLMN, GRN, GTF2F2, NEK8, DPY19L4, VPS33A, OTUD6B, FLYWCH2, HNRNPU, UBQLN1, DEPDC5, ANTKMT, RCOR3, PTPN1, KCTD21, TEX14, MTCH1, ZNF24, CEP57, EIF4G2, ZNF623, PACSIN2, PSME3, SLC20A2, NUDCD3, YIPF3, JTB, IGSF8, CREBBP, EIF1AD, PLD2, PLPBP, YWHAB, BAZ1B, SSH3, NUP42, NUMB, NIP7, NGDN, VIRMA, TMEM97, UBE2I, CCT2, LYRM1, TCHP, QTRT2, RBBP6, COMMD6, DERA, ACAD10, RSPH3, CDC42SE1, CASP1, ZNF622, RFC5, RNF20, TRAP1, TEKT3, FHIP2B, YTHDF1, MED19, RNPC3, PMP22, LETM2, RGL2, LTO1, HEATR3, SLC25A17, OBI1, CNDP2, TEAD3, RNF169, PI4KB, RBM5, VPS11, SMAP1, IMPA1, SLC35A4, SS18, COG2, RALGPS2, ARID1A, AP3D1, GPAT4, RO60, IP6K1, NECAP2, MRPL45, SLC25A39, SLC35B2, KHSRP, PPIL3, ATPSCKMT, ZNF707, ANKRD13D, INTS9, STX6, L3MBTL2, TMEM14C, FNTB, THUMPD1, MAL2, EIF3D, GSTM4, FLYWCH1, DRG1, GSTK1, TAF12, ATAD5, AARS2, GRINA, ATP6V1H, CGN, FBXO31, ZFPL1, SYTL2, TAF4, MR1, ATG3, RNF34, PRPF38A, ALAD, KLHDC3, SLC25A3, SEMA4B, HINT3, BBS1, ACBD3, MRS2, PYCR3, SUGT1, BCL2L13, MINDY1, EEF1AKMT1, NOL8, USP3, ORAI3, CSNK2A2, DDX59, TSHZ1, UCP2, DNASE1, POLR2K, ARV1, SSRP1, SLC24A1, WDTC1, MAPKAPK5, BAIAP2, KHDC4, PIP4P1, MEA1, ZSWIM4, CCDC43, LONRF1, HSF2, RB1CC1, DDB1, DPM1, IP6K2, SELENON, MTF2, SPATA17, ASF1A, PSEN1, TLCD1, PPIE, IFT140, MTSS1, CSDE1, MTHFR, PIGM, WDR73, RRN3, IARS2, DCPS, SLC9D1, INPPL1, CLN5, MAP3K6, DHRS11, MAN2A2, BAIAP3, S100A13, RANBP1, DENR, NCSTN, INTS5, RNF10, HHAT, FOXP4, KLHDC9, NMT1, RHOT2, TCP1, TMEM219, FXR1, HINFP, LSS, PCMT1, LYRM2, ADAR, RBM23, ZNF747, AFG2B, ENTPD4, MAPK1, LCMT1, SMARCB1, COX15, NUBP1, RAB35, CCT3, ZDHHC7, TMUB2, ACTR10, SYNCRIP, SAXO6, RPL3, MTAP, TFIP11, CSPP1, MED9, RNF121, MAZ, NME3, RPP21, RPA2, LZTFL1, PICALM, GOSR1, ILF2, ATAD1, CCDC66, TMEM134, PHF2, DIDO1, KRTCAP2, PARP1, DDX19A, CLN3, CSNK1D, FBXL20, MTMR9, HERPUD1, LMF1, PHF21A, WDFY2, SEPHS2, ZNF500, ANAPC7, NDUFAB1, POMP, LIN9, MRPS10, CD2BP2, PYCR2, YTHDF3, CCDC137, RPAIN, RPAP2, ATP6V0C, AZIN1, POGK, WDR6, FAM91A1, EIF3H, PPP3CC, ANGEL2, ACTL6A, ZNF205, AHCYL1, POU4F1, NUDT16L1, EI24, PPP2R2A, LSM1, ROGDI, HAGH, ATF6, ADSS2, TUBG2, IGSF3, ANXA9, MTR, TMEM126B, POLG, DHDDS, AURKA, OTUB2, TNRC6A, USP48, BTBD6, PCYT2, TOP3A, WRN, DTL, RIT1, PRPF4, TPD52, GSTZ1, NECTIN4, ZNHIT3, WTAP, RNF40, CLYBL, ELP3, THYN1, CWC15, ERI2, SETBP1, CORO1B, PXN, CTNS, TMED2, MAPDA, COG3, MRPL12, SMG7, ZBED5, TRIM44, RPL22, E4F1, LIN7C, CDC73, EIF4EBP1, PABIR1, PIGT, TRAF7, CDK7, CDK5R1, ANKRD12, PSMC3IP, CLK2, MRPS28, EFNA1, DHRS7, TNFRSF10A, HSPH1, POLR2C, RORC, RNF170, DUSP18, GET1, EPN1, ABAT, MYL12A, HEBP2, VTI1B, VPS72, SMPD2, BCL2, RPL11, NUCKS1, SORBS3, PDXK, NSUN2, MRPS34, SPAG1, EPRS1, MRPS31, INO80E, SUPT6H, MYO1C, CCDC25, CEP43, BPNT1, BRF2, ZBTB41, ACAD8, SLC35B1, CCNH, STK4, FOXJ3, CDC40, SOX13, ATP6V1D, ZKSCAN2, RNF214, YARS2, ITM2B, SMYD4, STT3A, SLC35E3, MIA3, ATG2A, ATP6V1C1, FADD, LYSMD1, TRAPPC6B, DNM2, UGP2, CUTA, TOP1MT, TFDP1, SCFD1, GGPS1, ACTR6, TIPRL, KLC1, COG7, RAD51C, EXPH5, SCAP, SNX16, PTPN2, PCSK7, IL34, AGPAT3, ARRB1, NME6, CHMP1B, MBD1, EBPL, TTC19, SEH1L, PSMA6, MRM1, TMPO, ZNF319, LRTOMT, PPP1R3B, MED23, ST3GAL1, GNPTG, DCXR, SIRT7, HCN3, EFTUD2, IWS1, PDS5B, CKS1B, MKRN1, MLKL, ANO1, SNRPC, WWP1, RBM18, OXR1, ARCN1, CEP164, GTF2IRD2, SMUG1, BICDL2, DCTD, BCR, PPP2R2D, ABCB10, MTDH, TCF20, RHBDD2, CUL9, LRRC42, MT1M, ZNF263, PMPCB, ERCC5, P2RY2, TJAP1, USP42, CCDC59, DNAAF19, SAAL1, GDPD5, BRD7, TRIAP1, ASNS, SMPDL3A, GLI4, PSMB5, ISY1, PSMB1, SREBF2, SIRT5, WDR24, PARS2, KAT5, ATP6V0A1, MTMR2, FBXO21, AMZ2, SKIC8, VAMP3, GINS4, KIF3B, RETREG3, HMGB4, TBC1D22A, DLST, MAEA, POMGNT1, ST14, NUBP2, CLP1, NTHL1, MGAT2, RNF5, PAF1, LEMD2, VPS4B, CUL4A, PEX6, IFT38, SYS1, SUCLA2, MAP1LC3B, GNPAT, SCCPDH, SMARCE1, ALKBH1, RFXAP, MRPL55, DPP3, PARP4, OSBP, NDUFC2, MIPEP, PSMG2, PCGF2, GABPB2, RBM26, EDEM3, UBAP2L, ATG5, APH1A, ZC3H11A, COQ6, GTF3C6, KLHL21, ADD1, ARPC1A, MRPS21, SH3GLB1, TRIM33, PTGER3, RBM7, CTNNBIP1, NSL1, TPT1, RAD9A, FECH, PPP1R1B, JARID2, SCYL3, TMEM179B, IMP3, AIG1, NUP43, RGL1, IKBKB, SFRP5, CDK5RAP2, IGSF9, THAP1, PPP1R13B, TMED5, RARA, PPP4R1, CSGALNACT1, GTF2F1, RNF19A, VPS33B, ZDHHC24, CYB5B, SNAP47, UFM1, TDRKH, POGLUT3, AKIRIN2, ARHGEF11, KBTBD3, PPP6C, LGALS8, THOC5, AGGF1, CREB3L4, TBP, DAP3, FAM120B, JMJD8, FAM20B, SH2D4A, NARS2, ARL6IP5, CPT2, NDFIP2, THUMPD3, ZNF557, TMEM138, TAF8, PIGO, ZNF394, ADIPOR1, CSE1L, FLII, PRPF19, TMEM59, SNX14, PSMB6, USP4, TMEM183A, RAB4A, SRRM1, SHISA5, NOL7, KLHL12, RBBP9, SYT17, SDHC, ARAP1, TTC5, UBE4B, ZC3HC1, USP21, ENDOD1, METTL4, GPS1, RALBP1, CHRAC1, MRE11, PAQR4, MRPL48, BCL7B, CDC42, ABCC10, SIRAL1, USP33, LAPTM4B, TTC13, GIT1, ZNF696, FDX1, SMC2, BEND3, NOP56, MTMR3, NMNAT1, UAP1, RAB11FIP1, BFAR, MTRF1, DET1, BYSL, ERGIC3, TPM3, ADCY9, ATG16L2, NUMA1, SLC4A1AP, HOOK3, DENND10, ANKS3, CDKN2AIP, ARGLU1, DGCR2, DSTYK, FTO, IPO9, YIPF1, PIAS2, HDAC5, PRPF8, TIGD5, KLHL18, CREBZF, POFUT3, UTP18, ZNF436, RNF138, MAP2K3, MED6, HAUS6, SHMT1, VCPIP1, TMEM14B, KARS1, FRS3, UFC1, XPO5, RNMT, CDC6, AKIRIN1, SDC3, RPF1, CDK2AP2, TTPAL, INTS3, CLNS1A, SELENBP1, ANP32B, HGS, INTS10, ISCA2, PEBP1, PUM1, BIRC2, PRPF3, SLC71A2, MRFAP1, STOML2, ATP5MG, CEP350, IRF8, NDRG1, ANAPC11, FBXW2, STX5, SNUPN, CLEC16A, PLEKHA6, NDE1, CHRNB1, VDAC3, MAX, KRABD5, VPS13B, FAHD1, RBL2, IQCK, CIAPIN1, MRPL16, TAF2, FBXO11, ERLIN2, MARK3, POLR2G, VPS37C, ECE2, HMBOX1, PDXDC1, TOMM20, MSRA, ERAL1, ABRAXAS2, EXOSC10, VPS37A, WDR25, WASL, HMGN1, NECAP1, PPP2R5D, RPS25, POLR1D, TXLNA, ZC3H14, MED4, MTFR1, TTC12, RFC3, ZC3H3, ANKRD46, ADSS1, AKAP8, IPO13, TTC8, HMGB1, PHF13, ABHD15, RTN4IP1, VPS45, ARHGEF7, PTPRA, NUS1, USP8, TOR3A, TRAF3IP2, DVL2, PSMD3, NGRN, TRAPPC9, CNOT7, PEX19, SACK1H, GPN2, RHPN1, TARBP1, TRPC4AP, APTX, RIPK1, ATXN10, TNFAIP1, FDPS, INTS8, QSOX1, DIABLO, FLAD1, VAMP4, TASP1, PSMD4, SF3B4, RPS6KA1, LRP5, MRPL24, CIAO2B, NAXE, RNASEK, PIK3IP1, ZDHHC14, STXBP3, GOLPH3L, DERL2, WBP4, STAU1, TRPT1, POGZ, GATAD1, DYM, EIF4ENIF1, KLHL35, NENF, RNASEH2B, RDX, CNOT2, ACO2, RRS1, PPP2CA, ABT1, YWHAZ, HMGCL, PPP1R8, LNX2, EIF3L, AFG3L2, PHF12, FBRS, MYO7A, EEF1G, BTBD10, B3GALNT2, CTBP1, CCT5, SMAD4, UCHL5, FNBP1L, ARF1, TXNDC11, SETD1A, HIRIP3, KIAA1328, EIF3I, ZNF197, EXO1, DCAF6, STRN3, SYF2, FBXO34, FASN, ESD, BRAP, SORT1, NDUFV2, GPATCH4, PCM1, SEC63, ACTR1A, UNG, SETDB2, PBX2, SMARCA4, CHCHD7, BCL10, SF3B2, SLC35A1, TNRC6B, MUC1, SLC38A9, POLE3, ZNF76, TPCN2, TUFT1, PSMA1, ZBTB4, GGNBP2, CDR2, DRAP1, TAOK2, TMED10, PPOX, DEAF1, RPS3, OGFRL1, AK2, C1QBP, TRIM39, ZNF395, DPM3, UBE2T, DNAJC8, RERE, CENPF, UBE2W, PPP2R5C, TBC1D7, USP30, ZCCHC7, VPS26C, CCDC90B, TGDS, LACTB2, SNAPIN, ATP6V1B2, PRCC, SS18L1, ORMDL3, ZNF281, HMBS, MRFAP1L1, ZZZ3, ACAT1, UBXN6, CRAMP1, CD46, PHF20L1, STARD10, ATF5, MRPL18, KCTD13, ELAC2, PRDX6, EMG1, KLHL9, AP3S2, HPS4, MED20, URB2, ELMO2, CARS2, VPS36, DPAGT1, TATDN1, ASB7, RHOA, NLRX1, POP4, PARD6B, UBE3B, POLH, NLK, TMCO1, DIS3, SF1, RBM12, EEF2K, RAC3, DYNLT1, SPAG7, PHF10, MFN2, MIS12, SPEN, CHMP5, RAB22A, POLD4, SLC9A8, SNRPF, KCTD9, PRUNE1, LYAR, SMG6, TUBE1, ELAVL1, PYGO2, MRPS27, TM9SF2, EHMT2, POLDIP2, TMEM109, TYW2, MCPH1, PPP2R5A, MRPL21, KIAA0319L, CACYBP, CRY2, CHKA, LLGL1, PRPF31, TDRD3, ANKFY1, UFD1, NICN1, RBM4, FBXO42, MTUS1, CCNDBP1, GHDC, MAF1, ISG20L2, TBC1D10B, SUMO3, PIGS, UBTF, RRP8, PELI3, PYROXD1, MAPK13, DCTN6, ZBTB40, RAD21, RPS6KC1, TTC9C, UBE2G2, UGT8, PRKDC, TPP2, ZSCAN16, DEDD, VPS26B, GANAB, XPO6, MLX, CASP2, CGRRF1, SF3A3, RAB3IP, AIP, ARHGEF5, PEF1, HPS6, NADSYN1, OMA1, PEX7, RINT1, GDAP2, COQ7, ZFAND1, NEK2, UBAP1, ACER3, RAB20, RING1, LCMT2, NRDC, UPF1, CLSTN1, PNMT, EBAG9, PAFAH1B1, FOXRED1, MADD, MAGEC3, PHACTR4, CTTN, SNW1, PLEKHM1, NSUN4, PAAF1, PRKAG2, TBC1D4, TINF2, CHMP4C, ELP1, ARMC1, EIF2B1, SDHB, TAF5L, PRPF38B, ERI1, PDHB, HDDC2, BCL2L2, COPS5, NUP205, SETD3, TM9SF4, GPN1, PSMB4, SENP6, NPLOC4, NSMCE2, RPRM, DIXDC1, UBAC2, BNIP3L, ASCC2, TNFRSF10B, RPUSD1, PAK1, TSR1, MRPL37, SCAMP3, ABCA3, NDUFS3, SAMM50, TRAPPC4, TDP1, KAT2A, SAP18, GRB7, TSNAX, FDFT1, TMX3, ZNF70, ZMYM5, RGS2, FARS2, ZBTB24, NIT1, DUSP12, FITM2, NUP133, TMEM181, DAXX, YIF1A, TUG1, CPNE2, TRIM27, BUD31, ARFGAP3, CIAO3, PTTG1IP, SAT2, PBXIP1, RNF26, PLD6, PPP1CC, SLC44A2, TLCD3B, CRK, DPH5, TRAM1, RNF185, SEC23B, CCDC81, STAU2, SLC25A44, ALG9, FAM120A, ZNF785, ARFGAP2, VTA1, FAM76A, ALKBH5, SIAH1, ZNF189, METTL13, BLZF1, TP53INP1, DBF4B, DDX47, N4BP2L1, VPS29, SERINC3, GATAD2B, SLC7A1, PPP2R1B, CCNC, NHSL3, HDAC2, ZNF18, ACADM, PARP6, CASC3, CCNE2, PSMB3, NUFIP1, ALG11, INTS4, MYO19, TRIM13, TUFM, KPNA6, THOC6, RRP15, NUP37, NF2, CRLF3, SQLE, MRPL40, TRAPPC1, GTF3C1, BRWD1, KCTD5, PAN3, MYH9, TMEM11, DNTTIP2, SART3, DLAT, XRN2, PPP1R11, GALNT11, TMEM216, TJP2, NUCB1, RWDD2A, SCMH1, PTK2B, G6PC3, TMEM39B, MBTD1, EIF2B2, TARS2, CABIN1, RPS6KB2, CTSF, ENY2, NARF, ANKRD49, RAP2A, MRPL51, DSCC1, WDR90, UBN1, DDX10, MRPL49, MAK16, TMEM120B, FUCA2, TNPO2, ZFP41, EXOSC4, NEK3, AQP11, FBXO28, ZNF646, GTF2E2, POLB, CAPRIN1, ARL2BP, HDGF, ARHGEF2, FNDC3A, ACTR5, TSKU, ANAPC5, YAP1, COPS3, SLC25A37, DFFA, RCE1, DGCR6, HSDL2, NUP93, RPUSD4, CPNE3, TOLLIP, EIF3E, PACS1, TP53I13, CRB3, WHAMM, RELCH, PRCP, TECPR2, LPGAT1, NUDT15, TMEM70, PARK7, IRF2BP2, SCRIB, SETD4, THEM4, CX3CL1, WDR20, VAPB, N4BP1, UBE3C, SRCAP, PUF60, NDUFS8, SFT2D1, ATAD2, NMRAL1, USPL1, FBXL5, SCO1, STXBP4, PBX1, MRI1, RHOBTB2, SCNM1, TFB1M, FBXO7, UCK2, NDUFS2, SEC22C, PUS3, RAD23A, TIRAP, TOMM34, RNF6, ARFGEF1, RARS2, TOX4, NBN, INTS6, DHX29, WDR82, ZNF317, RIDA, DNAJA2, PWP2, BLOC1S2, SF3A1, PMS2, BCAR3, SETD2, TTF1, MTMR6, FAM76B, SRPRA, ADH5, SFMBT1, TOR1A, PSMD5, CEBPZ, SHARPIN, PIP4K2B, PITPNA, UBR7, AUH, HECTD1, FBXO33, SUOX, RBM39, PRMT5, CCDC86, YTHDF2, PABPC1, ECSIT, ENSA, ADSL, PTDSS1, NVL, S100PBP, MRPL2, MTRF1L, TRIM8, BPHL, GPR180, GPBP1L1, CARM1, TSEN15, MRPL13, TAX1BP3, CPB2, ZNF213, RHOD, NUFIP2, RPRD2, TBCE, TMEM50A, ATP5MC2, SLC25A26, FNTA, NDUFV1, CABP4, CEP250, E2F5, GTPBP10, MRRF, HGSNAT, GTF3A, SDF2, RNASET2, GPATCH8, CLN8, MAF, NAXD, GOLGA5, REPIN1, REXO2, PSMF1, CYB5R3, TMEM167B, ARIH2, UBE4A, TATDN3, CYB5R1, HYOU1, CRTC2, INPP5A, SNX19, LEPROTL1, PATL1, ATXN2L, INTS7, RBL1, ATXN7L2, SPATA2, TBC1D22B, WASF2, FAM111A, ZNF337, TOE1, ZNF789, ASH2L, ZNF629, SPG11, UBQLN4, PPP1CA, SNX3, MRPS18B, EPN2, CAP1, SGK3, ZNF202, NUF2, NHLRC3, ZNF687, B4GALT3, PIGC, CENATAC, KIF13B, ATP5F1A, ALG8, PANX1, JMJD4, FCF1, DNAH14, ARMC2, TSEN34, ARNT, ATL3, KIF14, FAM89A, NAGA, MAPKAP1, CASP4, DECR1, HAX1, BRMS1, ZNF703, GDE1, LRATD2, STARD3, PSEN2, PHF11, TUBGCP3, TGS1, PRPSAP2, ZDHHC5, MT1X, PLEKHM2, NSMCE1, PHF5A, EPHA1, PRRT2, BGLAP, ZNF136, CXCL16, DEXI, REPS1, RANBP3, COPA, N4BP2L2, MDM4, TM2D2, NUP107, PHF3, NNMT, CDC42BPB, WDR91, DAD1, USP22, TFB2M, USP7, TMTC4, TRIM4, NCOA6, HDHD2, RAB5C, LIMK2, PARN, CWF19L2, RAB21, ILF3, KCMF1, PDCD2, MSTO1, NUP188, OXA1L, GPBP1, WDR59, UTP23, DPF2, ARMC10, MCM4, COQ5, DUSP4, ARHGDIA, CHMP7, CSNK1E, ARHGEF17, ZNHIT6, CLPTM1L, MPDU1, KRIT1, YEATS4, PA2G4, KPNA3, SLC37A4, RNF11, DHCR7, CTBS, NFATC2IP, HADHA, CUL1, RRP1B, LRRC47, CLK3, NEIL2, EXTL3, ARL6IP1, BECN1, NUDCD1, USP24, WDR33, LRRCC1, SMARCA2, LYPLAL1, VAMP2, DR1, UBXN8, RBPMS, CAPZB, ZNF212, TEX10, UVRAG, ARL16, MYLIP, DDX24, UQCRFS1, ASPM, TBC1D13, GPATCH2, UCHL3, MTX1, CLCC1, STX7, GSR, LASP1, COX6A1, APEX1, RBM12B, BCCIP, MBNL2, COMMD9, OSBPL1A, PALB2, TYW3, PCCA, BUD13, PPP2CB, LAMP1, SNRPB2, RELA, GBA1, STK24, ABCF2, ABHD13, NTAQ1, DBT, SETDB1, PWP1, RNF135, ARID4B, PSMD7, EARS2, FBXW4, DERL1, TOR1AIP1, MRPL9, TOMM40L, MACF1, BAG4, EED, MOAP1, KCTD3, FARP1, PCID2, YY1AP1, COPZ1, PLPP5, ZFP91, CSTF1, KATNIP, CYC1, ACADVL, FEZ2, METAP2, IFT52, THAP12, RNF114, ARPC2, ERBB2, STUB1, ZFYVE1, SPPL3, GGT7, PIAS4, MLST8, NUP62, NUP50, CUL7, PRDM2, ABCD4, FIG4, AASDHPPT, ENTREP3, TMEM123, AKT1, MRPS14, SYVN1, ADPGK, FLVCR1, TMEM186, CNOT4, TRIM11, RECQL5, NUP88, SNX6, TMEM126A, PHKB, PTBP2, KIF1C, SSBP3, ZNF764, UBE2Q1, CUL5, SSR2, RNPEP, ZW10, FRS2, PMVK, HTR3A, KMT5A, WWP2, HNMT, ALG1, TAF1A, MRPL50, JOSD1, QRSL1, ACBD6, PGP, MTIF3, STMN4, CRLS1, AKR1A1, CPAP, UNC45A, MRPL11, XPO7, MTO1, DCTN2, H6PD, TRAF6, RBM34, SPTLC1, GTF2B, HDHD5, PTPRF, RALGAPB, GTF2H4, RABEP2, MEF2D, OR8H1, ZNF644, ERLIN1, FBXO3, VPS52, MRPL46, NUAK2, CAB39L, RAB25, DDHD2, IGHMBP2, TRAPPC3, CNOT12, PIBF1, RUSC1, FXN, OSGIN2, AP3M2, DDX19B, CYP4B1, UNKL, AP4S1, WDR26, ANKRD10, GOLGA7, CAPN5, ATXN3, SLC35F2, CCND1, CEPT1, GLG1, DRG2, WIPI2, TP53, EXD2, ALG2, SOS2, GZF1, KIAA0040, RWDD3, MTF1, LRRC45, ZNF425, STX12, CYB5D2, KATNA1, MRPL15, BNIPL, COX6C, DUS1L, BSDC1, TRMT11, POLR3D, ELOB, PRELID3B, RIOK3, ALDH9A1, BSCL2, PRR14, GRHL2, PREP, FH, RAB13, PIP5K1A

Column: 41523_2019_113_MOESM2_ESM.xlsx-SupTab8_Spearman_genes-Supplementary_Table_8_Significant_genes_from_the_Spearman_analysis
Caption: level gains seen on 1q, 8q, 11q and 16p; and deletions on 1p, 6q, 8p**2**  Supplementary Tables
Genes (427): TNFRSF10B, ZNF594, TSEN15, SF3A3, DDX10, KHDC4, CHRNB1, TATDN3, ALG9, BFAR, EIF4ENIF1, COG1, MFN2, TPCN2, MRPS14, ZNF629, DRG1, ARV1, VPS36, DDB1, PPP2R5A, GBA1, TARS2, UBE2O, IARS2, RABIF, SCCPDH, MRPL24, CD2BP2, TFIP11, INTS4, RNF40, TOMM22, CYB5D2, TBP, ANKRD49, QRICH1, ALKBH5, RALBP1, NTAQ1, ACAD8, SNX19, PPP1CA, AIDA, DVL2, MAK16, INTS3, COG7, HIRIP3, PANX1, CDC40, IQCK, UBQLN4, KIAA1671, CLNS1A, GTF2E2, MRPS23, MRPS7, SMARCB1, WBP4, MTX1, URB2, MTUS1, SCAMP3, RNF214, GRINA, CHMP7, DCUN1D5, B4GALT3, SNAP47, TOP3A, PSMB1, EIF3D, GNPAT, VPS11, FAM120B, ARF1, JOSD1, SMAD4, NVL, ATP5MG, MIS12, DEDD, USPL1, GTF2F2, RNF135, CD46, FLVCR1, IPO9, LCMT1, VDAC3, INTS7, ATP6V1H, SMARCE1, HDGF, OBI1, NUCKS1, PRPF8, GGNBP2, RPUSD4, SNX14, RPAIN, PARP1, XPO4, PREP, UBE2I, LYRM1, TATDN1, L3MBTL2, ZNF436, ARHGEF11, CWC15, ZW10, IGSF9, DBT, TXLNA, TAF5L, NDFIP2, ZNF395, TOB1, PSMB4, TTC4, VPS4B, ADSL, VPS72, ZNF263, FLAD1, COPA, EARS2, DDX42, ADSS2, PAN3, COIL, PSME3, HSCB, DERL1, SRP68, GPATCH2, KATNIP, ZBTB41, ANAPC5, CWF19L2, SCO1, TSR1, CLK2, HNRNPU, EPN2, RPTOR, MRPL9, LYRM2, RO60, TRIM11, INTS9, TMEM126B, HAX1, BCL2L13, MSTO1, PEX19, DCAF7, FBXO28, DERL2, SMYD4, VPS45, ERI1, FAHD1, MTMR3, PIGM, ELP3, CBY1, TARBP1, DNAJA3, SAP30BP, ZNF18, KLHDC9, CRKL, PUS3, PIGC, MED4, DNAH14, ZNF687, PPOX, PRPF3, PRPSAP1, RNPEP, SAMM50, POLDIP3, DDX19B, TAOK2, ZNF319, TFDP1, GLG1, UBE2Z, THAP12, AATF, TUFM, ZUP1, PARN, TSNAX, APH1A, GOLGA7, RAB25, TGDS, LYPLAL1, NUP43, YWHAZ, FH, FLYWCH2, INTS10, FHIP2B, GNPTG, SCYL3, CCDC25, FADD, AP3M2, POGK, PACSIN2, ERLIN2, BECN1, COG2, TYW2, CUL4A, NHLRC3, BCKDK, NUP85, DCTN6, SDHC, TOR3A, NDUFC2, KLHL12, DNAJC8, TTC13, PCSK7, EBAG9, IFT38, NUP133, EXOSC8, OTUD6B, CNOT7, CTTN, TBCE, SNAPIN, PRCC, CTNS, COPS3, MED23, REXO2, CREB3L4, PRUNE1, KATNA1, TMEM9, ACADVL, PAFAH1B1, NDE1, KDSR, LIN9, PLPBP, MTF2, DCAF6, NSMCE1, C1QBP, CSNK2A2, PSEN2, SHMT1, NSD3, LTO1, ZBTB4, LSM1, DDHD2, ARMC1, FBXO31, UFM1, NECTIN4, AMZ2, KCTD3, COG3, TRAPPC4, ISG20L2, ESD, MRPL13, PPP2R2A, EED, ENY2, TLK2, VPS37A, RNASEK, CCDC90B, SDCCAG8, SEPHS2, NAXE, CRTC2, ANKRD46, MTRF1L, TMEM126A, RCOR3, PYGO2, FIP1L1, SPAG7, PRPSAP2, NDUFS2, ADIPOR1, ZNF213, EIF2B1, E2F4, EPRS1, PYCR2, ERAL1, ANKFY1, PPP2R5D, PALB2, PSMB6, UBAP2L, DDX59, DPAGT1, RPL11, GDE1, SF3B4, FBXO7, ASH2L, FDFT1, PPP2CB, RRN3, MED9, DCPS, MRPL21, ZBTB9, STK24, RUSC1, ACBD6, DOP1A, MRPL55, NSMCE2, THOC5, NCSTN, FAM20B, KPNB1, DDX19A, DEXI, PCM1, DUSP12, SLC25A17, VAMP4, YY1AP1, SETDB1, CENPL, GGPS1, MTRF1, NSL1, TMUB2, COQ7, RNF185, DAP3, PFAS, TMEM183A, INO80E, USP21, DEPDC5, ANGEL2, ZBTB24, PELP1, DARS2, LPGAT1, ELAC2, SMG7, MTMR4, NFATC2IP, RPS25, ROGDI, RRP15, NUBP1, XPO7, RARS2, UFC1, BUD13, TFB2M, NUDCD3, ALDH9A1, PSMD4, HINFP, LRRC47, RBM34, JTB, CPNE3, VPS26B, SRPRA, NDEL1, METTL13, RPRD2, EIF3L, CCDC43, PDCD2, ABCB10, DGCR2, MLST8, PI4KB, STX6, ACBD3, RNF121, DCAKD, RPUSD1, USP7, LYSMD1, SS18, SUPT4H1, ENTREP3, RPS6KC1, SLC25A44, THYN1, NPEPPS, CLEC16A, MRPS31, RAD21, PHF11, PCID2, BPNT1, TTC19, EXOC7, BRF2, TMCO1, HHAT, ATP6V1E1, ARGLU1, POGZ, ERCC5, WDR24, EI24, RPS6KB1, PATL1

Column: 41523_2019_113_MOESM2_ESM.xlsx-SupTab_9_395_shared_genes-Supplementary_Table_9_Common_genes_from_the_Spearman_and_ANOVA_analyses
Caption: level gains seen on 1q, 8q, 11q and 16p; and deletions on 1p, 6q, 8p**2**  Supplementary Tables
Genes (394): DNAH14, ARMC1, GBA1, VPS26B, RPRD2, NUP43, ROGDI, KATNA1, TNFRSF10B, SF3A3, CSNK2A2, SEPHS2, CPNE3, PUS3, ARF1, NUBP1, RRP15, ERI1, FLVCR1, TTC4, PIGM, DCUN1D5, DDX59, PRUNE1, PRPF8, INTS4, WBP4, ATP6V1E1, RUSC1, SMG7, TSEN15, MTUS1, ISG20L2, TMCO1, DEXI, DGCR2, ACBD3, SMAD4, PSEN2, GDE1, MFN2, GTF2E2, ACADVL, NUDCD3, MED23, QRICH1, NECTIN4, PYGO2, TTC13, BRF2, TRAPPC4, CYB5D2, ERCC5, MAK16, KATNIP, IPO9, ZBTB41, SETDB1, BUD13, INTS10, FBXO28, VPS72, CHRNB1, TGDS, EIF4ENIF1, IQCK, XPO7, TOR3A, ZUP1, SAMM50, LYRM2, HINFP, PCID2, STK24, CTTN, CWC15, EXOSC8, TOP3A, RARS2, NDFIP2, ENY2, SS18, TBP, TARBP1, ANGEL2, PCSK7, FDFT1, TBCE, MTRF1, KCTD3, DCPS, ELP3, SPAG7, CENPL, RNF121, EI24, MTF2, ZNF687, MTMR3, ADSL, CUL4A, VPS36, CNOT7, FH, ADIPOR1, COG2, FAM20B, TMEM126B, SDHC, PPP2R5A, NSMCE2, ASH2L, PRCC, COPA, CCDC90B, PALB2, RNASEK, ERAL1, PRPF3, RNF185, PSMB6, VPS11, PYCR2, SRPRA, ZNF629, PPP2R2A, PDCD2, SLC25A17, ARHGEF11, SNX19, FAHD1, LRRC47, HIRIP3, MTX1, SDCCAG8, CCDC25, SMARCE1, LSM1, ATP5MG, GGPS1, KIAA1671, DDHD2, IARS2, ZNF263, NHLRC3, NUP133, LYRM1, NUCKS1, DARS2, ZBTB4, DPAGT1, RAB25, SCO1, TSR1, OBI1, RCOR3, INO80E, JTB, MED9, VAMP4, TFDP1, L3MBTL2, CWF19L2, TMEM183A, CREB3L4, NDUFC2, BCKDK, PRPSAP2, NSMCE1, CD2BP2, MRPL9, PACSIN2, PPP2CB, GNPTG, TXLNA, PAN3, INTS3, DDB1, ARV1, METTL13, ARGLU1, SLC25A44, RPUSD4, LYPLAL1, RPS25, ENTREP3, NDE1, RO60, ZNF319, RNF40, ESD, GRINA, GLG1, LTO1, RPUSD1, EARS2, GOLGA7, CDC40, DERL1, SNX14, USPL1, RALBP1, APH1A, ANKRD46, MIS12, PSMB1, THAP12, PEX19, RPL11, RNF135, UFM1, ALDH9A1, BFAR, USP21, MED4, VPS45, NTAQ1, RPS6KC1, FLYWCH2, DNAJC8, DCAF6, CLNS1A, TUFM, POGZ, TTC19, URB2, LPGAT1, ZBTB24, ELAC2, LYSMD1, KDSR, EPRS1, DEPDC5, PARP1, DDX10, B4GALT3, ANAPC5, RABIF, FLAD1, NVL, CLEC16A, MRPL13, TAF5L, RAD21, ATP6V1H, TSNAX, CLK2, YWHAZ, SHMT1, SNAP47, CRTC2, EIF3D, TMEM126A, PREP, INTS7, SMYD4, MRPS31, EBAG9, EPN2, CCDC43, TFIP11, THYN1, COG3, PCM1, FAM120B, SF3B4, DDX19A, ACAD8, ANKRD49, IFT38, ADSS2, VPS4B, DEDD, TATDN3, MRPS14, JOSD1, COQ7, PSMD4, PARN, BECN1, RPAIN, ZW10, NCSTN, TYW2, ALG9, NDUFS2, PPP1CA, PSME3, ZNF213, PPP2R5D, CD46, HAX1, FBXO31, YY1AP1, PPOX, CTNS, MTRF1L, DUSP12, GGNBP2, XPO4, UBQLN4, DERL2, PI4KB, PANX1, NFATC2IP, COPS3, MSTO1, AMZ2, BCL2L13, PIGC, SCAMP3, FADD, HDGF, FHIP2B, POGK, BPNT1, OTUD6B, RBM34, CHMP7, ZNF395, RNF214, NAXE, DBT, PATL1, RRN3, ALKBH5, EED, REXO2, USP7, FBXO7, PHF11, THOC5, UBE2I, KHDC4, COG7, KLHL12, STX6, SCCPDH, DVL2, DAP3, GNPAT, TMEM9, IGSF9, DNAJA3, NSL1, E2F4, ANKFY1, TRIM11, ABCB10, UFC1, VPS37A, MRPL24, SNAPIN, HHAT, MLST8, KLHDC9, SMARCB1, RNPEP, TATDN1, WDR24, PAFAH1B1, ZNF436, INTS9, LCMT1, NDEL1, AP3M2, TARS2, PLPBP, GPATCH2, DDX19B, NSD3, POLDIP3, EIF2B1, TFB2M, ACBD6, MRPL21, ERLIN2, GTF2F2, ZNF18, TPCN2, C1QBP, EIF3L, LIN9, HNRNPU, SCYL3, UBAP2L, PSMB4, TOMM22, TMUB2, MRPL55, VDAC3, DRG1, DCTN6, TAOK2

Column: 41523_2019_113_MOESM2_ESM.xlsx-SupTab10_Survival_Analysis-Supplementary_Table_10_Significant_genes_from_survival_analysis_P_0_05_see_Figure_2A
Caption: level gains seen on 1q, 8q, 11q and 16p; and deletions on 1p, 6q, 8p**2**  Supplementary Tables
Genes (734): SAT2, CCT5, WDR25, F12, SIPA1L3, KLHL9, TRAF6, STK40, PTPN2, EARS2, CUX1, HOOK3, CLEC16A, TEDC1, PEDS1-UBE2V1, FGF23, GPATCH8, RFC3, PPP2R1A, TMEM14C, RAD17, ARNT, PIAS2, UNC45A, SCFD1, RNF19A, TMEM109, DNAAF9, PTPRA, PRPF19, UGGT1, SAE1, DGCR8, SRGAP1, ARF1, MGAT4B, ZNF646, SYPL1, POGZ, H2BC11, TATDN3, SLC2A12, SNTB2, MAF, SLC30A4, SFRP1, UGP2, PTGER3, HAUS1, REXO1, KIAA0319L, POC1A, ORC6, HYOU1, PEX6, RAD54B, GDI1, COMMD6, HSD17B11, FAM110A, EPB41L1, OGFRL1, FBXO7, UNKL, GTF3C1, DMD, TLE5, BEND3, GPAA1, DNAH7, THOC7, HERPUD1, CLIC2, PIP5K1C, NRDC, MFN2, UBE2S, MAX, POLRMT, TPCN2, PAN3, ARFGAP1, ZFP36L2, FBXO42, FAM89A, DUSP8, KRT15, FOXRED1, VPS41, FNDC3A, GTF2F1, ZBED5, ID1, MARK3, CDCA2, CDCA5, ATXN7L2, RERG, YTHDF1, E4F1, PHF20L1, ADAM9, CAPN9, GGPS1, IPO9, NEK8, ZNF212, EIF4G3, RABL6, SMG7, ZMYM5, TMEM138, ZFP91, ZBTB17, NUFIP1, CENPF, BAIAP2, CHMP1B, CDC73, DPT, PTBP1, DET1, CSNK1E, PRPF31, MITD1, UBALD1, CSE1L, BARD1, SNCA, SMARCC2, SCAP, SLC30A5, CKLF, THOC2, DCXR, PSMC3IP, MAP3K13, DYM, MAP3K20, WWP2, ZZZ3, PRDM2, MED16, PFAS, HMBS, EMC9, ISG20L2, DLGAP4, SUPT4H1, ADAM32, CENPL, NAT14, NUAK2, ZNF430, DCTN6, RNF169, VAMP4, OPA3, ANAPC11, GFUS, PHF11, MYH9, MCUB, ACER3, TBC1D13, ZNF148, RARS2, TJP2, BIRC5, TSHZ1, ATXN2L, TDG, BRI3BP, PIBF1, MFSD12, CLCN6, CRYZL1, SUGT1, POLD1, TMEM222, MRPL40, FRS2, ATP6V0A1, UBR7, AP2M1, OGDH, AFG3L2, SS18, TBC1D24, UFC1, DNAJB12, AGPAT2, WDR45, KCTD21, PPP1R3B, PMS2, GPR4, KCMF1, GTF3A, ZNF747, APTX, KIF1C, UBE4A, CASP7, NTNG1, ABAT, TGFBRAP1, VDAC3, ATOX1, NVL, NUSAP1, MRPS34, ECM2, ACKR1, DUSP11, RABIF, ITPRID2, SAPCD2, ZNF202, CHPT1, AKT1, WDR62, ATXN3, PPP1R1B, DBF4B, VPS4B, PNMA3, CACFD1, RRN3, ARHGAP11B, AP3D1, PAFAH1B3, FILIP1L, ABCA7, DRG2, PHACTR4, ETS2, MYC, SSBP3, ATG4A, RPS6KL1, DNAH14, GMPR2, KLRB1, UBE2E3, CLN8, SIAH1, FITM2, KRT23, MIDN, ETFRF1, RIOK3, SPTBN1, RHBDD2, F13A1, YAF2, PIGS, CPSF2, L2HGDH, RPL34, MARK2, ILF3, MGP, SLC30A7, PRPF38A, ITM2B, NSD1, ADIPOR1, POLH, EXO1, DNAAF19, FBXO8, ANXA5, N4BP2L1, MCPH1, TMEM181, NFIC, TMEM70, BAG4, HIC2, TBC1D22B, HNMT, FCF1, YIPF1, DPH2, YY1AP1, TCHP, FBXW4, RBL2, PHF12, PRPSAP2, TIMM21, BNIP3L, PPP2R3A, MKNK2, JMJD1C, VPS11, PTGS2, CPNE8, DFFA, GALNT11, CAPRIN1, DPP9, RNF135, NUP188, RPS6KA1, ABCB9, ZNF436, EBAG9, FOXP1, LZTFL1, PHF1, DDX47, SUOX, PLXNA3, MXD3, CAB39L, RNF214, RBM39, MFAP4, BRD3, EVA1C, TUBB4B, MRPS31, CEP250, KPNB1, MRPL37, HLA-DRB4, UTP18, ZNF213, ESD, LNPEP, NSL1, CCDC59, PLEKHB2, THAP11, ZDHHC24, ZNHIT3, CNOT3, SYT17, RRBP1, CNIH2, CRKL, MRPL55, PLK1, AP2S1, LAMTOR3, LMF1, HACD1, PPP4R1, FLCN, GTF2F2, RPS6KA3, CEP112, NR2C2, PSRC1, PIK3IP1, PIP5K1A, OMD, AKIRIN1, PPP6R1, RORC, DCUN1D5, TSPAN7, DOP1B, PPP2CB, NEK3, RNF40, PRC1, NDUFS8, B4GALT3, OXR1, DENR, CTNND1, RBM18, FOXM1, TMEM9B, PRRC2A, MADD, UTP23, KLC1, WDR18, IGSF9, PCYT2, DDHD2, CSTB, MXD1, ATP5MC2, STK11IP, ARMCX2, FUS, DCBLD1, PLPP1, ATP6V0C, ARHGEF11, QSOX1, CKAP2L, EGFLAM, ALDOB, HMGB1, MBD6, IFTAP, SCARA5, DPM1, PBX1, ILKAP, CHRNB1, PPM1A, ZGPAT, PRKRIP1, CDC20, STAU1, CLSTN1, MBIP, ISCU, RAD54L, LSS, TFDP1, L3MBTL2, CDC25A, PTPRE, CLCC1, PGM5, STIL, DYRK2, DIXDC1, FBXL5, PPARD, COQ9, SGTA, CRB3, LPGAT1, NUF2, GABARAPL2, RAB26, CEACAM5, ACADVL, CAPZB, CAT, ADH5, ACTR1A, DDB1, BPHL, CPQ, SMAD4, RASD1, FOXD4, INO80E, LIN9, RYBP, USPL1, FBN2, ENTREP3, ALDH3A2, SNUPN, NUP133, F3, ERCC5, CSTF1, SLC25A43, SMYD4, KCTD5, PCSK7, CDO1, ATAD1, E2F2, MDM2, NFASC, HOXC9, ATG12, FCER1A, DNA2, TEKT3, PLEKHA1, KBTBD3, ZFPL1, SLC35H1, PDS5B, SMIM11, SETDB2, PPP1R8, ATMIN, TPT1, SAP30BP, ADPRM, TNRC6A, ZNF319, PAQR4, RWDD3, POFUT1, NPRL3, NADK, UCP2, EIF4G2, BAZ1B, RECQL5, PGP, TMEM60, KIFC1, BUB1, CDC25C, EPN1, SYS1, NCDN, BCR, FAHD1, CDCP1, SLC39A3, GLI4, SFMBT2, SFRP5, ZNF541, SUSD3, RPP25, MAPKAPK2, TMEM8B, COG7, DECR1, OMA1, SPC24, MED30, APRT, EIF3L, HAX1, NGDN, CDC42, RPS6KC1, RPL38, TOMM40L, TMX3, PI16, DLAT, SCRIB, KHSRP, AK2, AUNIP, TSPAN17, RAB3IP, TMEM243, ERLIN2, PWWP2B, WWOX, TSR1, FAM174C, RORA, CUL5, MLX, MRPS18C, NOL7, PRR12, WBP4, NOC4L, CENPM, METTL5, ALDH1A1, HEATR3, PTPA, VPS13B, CCDC60, MACF1, SRP68, SDF2, MRPS27, ANKRD10, SDCBP, ADPGK, BCL2, RNMT, ADCK1, NOP56, DDX59, DDX3X, SELENON, HOXD12, DNAJB6, FGFR1, RDX, UBE2I, CLYBL, PLPPR2, REPS1, EBPL, TMEM219, ADAT3, SS18L1, PCDH17, UFSP2, ARFGEF1, UHMK1, UBAP2, TMED2, GPC5, NUDT15, FBXL3, ATAD5, HARS1, BTBD6, ATP5F1A, SNX19, PLEKHM1, PYGO2, NOXO1, CCNDBP1, NHLRC3, BIK, LRRC1, DDX42, TPM3, FLII, PSMG2, MAP4, UQCRFS1, TMEM151A, LMNB2, SAMD10, RNASE4, ZNF341, TUT7, EXOC7, BAG6, MRI1, CHST1, PLSCR4, CRLF3, DTWD1, S100P, ANKRD12, SLC25A3, TRAF5, DNAJA1, CAVIN2, HINFP, NMT1, TSG101, RPL9, RPS17, PCID2, TSEN34, ELP5, CASZ1, FLYWCH1, EGR1, FXYD1, ARID4B, CELF2, MARVELD2, ARGLU1, RPL18A, RBM26, SELE, SF3B2, FBXO32, POLQ, AP3S2, DAAM1, TM9SF1, FBXO17, FAM120B, DPP3, HES6, SNX7, SLC2A4RG, PKMYT1, ZNF827, WDR90, OSTC, CCND1, UBE2C, GPI, WTIP, MAFB, TRAF3IP2, KIF2C, PDGFD, KYAT3, JMJD8, GATD3, RHOT2, CTBP1, EDEM3, NUCKS1, WDR24, OXA1L, VAPB, GTF2E2, MTF1, ANTXR2, MORC2, ZNF562, SNAPIN, AURKA, TOR1AIP1, USP48, SRFBP1, SMN1, IRS2, DYNC1H1, YAP1, TRAF7, SYCP2, RHOC, MAT2B, CXCL12, TAOK2, NUB1, HMGB4, RPS6KB2, LCOR, IGSF3, ILRUN, PRPSAP1, PPP2R2D, ARL2BP, RIMKLA, ASF1B, ADAM8, TUBG2, RECQL4, COX15, UCHL3, PSMF1, FBXO3, SLC44A1, CCNB1, NUS1, MAMDC2, NUP37, GGNBP2, SUCLA2, TNRC6B, INO80C, NCOA6, LARP7, RTN3
